Paper: PMC7878923
Gene lists read by software from the paper's tables and supplementary files (Rummagene). Names were converted to human gene symbols, whatever the organism studied; row order is not kept.

Column: 41467_2021_20929_MOESM6_ESM.xlsx-AtACINUS_interactome_final-Unnamed_11
Caption: and the anti-GFP nanobody. Transgenic plants expressing a Tandem-Affinity-Purification-GFP (TAP-GFP) protein were used as control**3**  Supplementary Data 3
Genes (37): ACIN1 ALYREF BCAS2 BUD31 CACTIN CDC40 CDC5L CRNKL1 CTR9 CWC15 CWC22 DDX39B DDX41 EFTUD2 EIF4A3 ISY1 MAGOH NHP2 PLRG1 PNN PPIL1 PRPF19 PRPF8 RBM22 RBM8A RNPS1 SAP18 SNRNP200 SNRNP40 SNRPA1 SNRPB SNRPD1 SNRPD3 SNRPE SNW1 SRRM2 XAB2
